Paper: PMC5817395
Source: Rummagene, which extracts columns of genes from supplementary tables. Genes are given as human symbols even where the study used another organism, and not in the table's order.

Column: tpj201676x1.docx-0-NAME
Caption: Click here for additional data file
Genes (21): BCL6 CEBPB CREB5 FOSL2 HIF1A ID2 IRF7 IRF8 JUNB MAFB MAFF NFKB2 NR4A2 OVOL2 RARA RXRA STAT4 STAT6 TFE3 ZBTB7B ZNF467

Column: tpj201676x1.docx-0-NAME_1
Caption: Click here for additional data file
Genes (27): AHR ATF3 CAMTA2 CREM ELF4 FOSL1 GRHL2 ID2 IRF5 IRF7 JUND KLF4 LEF1 MAF NFKB2 NR4A3 OVOL2 PLAGL2 POU2F2 REL RELB SATB2 STAT4 TFEB VDR ZBTB7B ZNF318

Column: tpj201676x1.docx-1-trabectedin_gene-sets
Caption: Click here for additional data file
Genes (17): BCL6 CEBPB CREB5 FOSL2 HIF1A ID2 JUNB MAFB MTF1 NFKB2 NR4A2 OVOL2 PRDM1 RARA SPI1 TFE3 ZBTB7B

Column: tpj201676x1.docx-1-azacitidine_gene-sets
Caption: Click here for additional data file
Genes (17): CDX1 E4F1 EZH1 GATA3 GON4L IRF7 MAF NR4A1 NR4A3 PAX8 PKNOX1 RXRA RXRG SIX2 ZFP36L1 ZNF335 ZNF839

Column: tpj201676x2.xlsx-SupplementaryTable1-Gene_Symbol
Caption: Click here for additional data file
Genes (789): A2M ABCB6 ABTB3 ACACA ACBD6 ACYP2 ADAMTS17 ADARB1 ADCY1 ADCY4 ADD3 ADGRL3 ADK ADM2 AFF1 AFF3 AFG1L AFG2A AGTPBP1 AHCYL2 AHI1 AJAP1 AK4 AKAP7 AKT3 ALOX5 ALPK1 AMBRA1 ANKFN1 ANKRA2 ANKRD23 ANKRD44 ANKS1A ANO6 ANP32A AP3B1 APBA2 APOE ARAP3 ARB2A ARHGAP10 ARHGAP15 ARHGAP18 ARHGAP21 ARHGAP26 ARHGAP32 ARHGAP44 ARHGEF19 ARID1B ARMC9 ARMH3 ASAP1 ASF1A ATG16L2 ATP11C ATP7A ATP7B ATP8A1 ATXN1 ATXN10 AUTS2 AVEN AXL BABAM2 BANK1 BBC3 BBS9 BCAR3 BCAS3 BCKDHB BLTP1 BMPR1A BTBD9 BTG2 BTRC C11orf65 C12orf75 C19orf18 C1QTNF3 C1R C8G CAB39L CABLES1 CACNA1E CALML4 CAMK1D CAMK2D CAPS CASK CBLB CBR3 CCDC127 CCDC146 CCDC170 CCDC171 CCDC7 CCDC91 CCL4 CCNB3 CCNC CCNL1 CCNY CCR7 CD37 CD83 CDIN1 CDK14 CDK19 CDK5RAP2 CDKAL1 CDKL5 CDKN1A CDKN3 CDYL2 CEACAM1 CEL CELF2 CENPP CEP128 CEP170B CHAC1 CHCHD3 CHCHD6 CHD6 CHD7 CIT CLASP1 CLASP2 CLDN23 CLEC16A CLEC4A CLIC2 CLIC4 CLIP1 CLSPN CLYBL CMIP CMSS1 CMTM1 CNNM3 CNOT2 CNTLN CNTN4 COG5 COL24A1 COMMD1 COP1 COX11 CPEB3 CRADD CRY1 CRYGS CSGALNACT1 CSMD3 CSPG4 CSRNP2 CSTPP1 CTIF CTNNA1 CTNNBL1 CTNND1 CTSO CTSV CUX1 CWC27 CWF19L2 CX3CR1 CXCR2 CYB5R4 CYP1B1 CYP27A1 CYSTM1 DAAM1 DDB2 DDIT4 DDX10 DDX17 DENND1A DEPTOR DET1 DGKE DGKG DHRS13 DHRSX DIAPH2 DIAPH3 DIP2B DIS3L2 DISC1 DKK2 DLX2 DMPK DMTF1 DMXL1 DNM3 DOCK10 DOCK7 DONSON DPF3 DPH6 DPYD DPYSL3 DQX1 DRAM1 DRC8 DTD1 DYM DYNC2H1 E2F7 EDA2R EFCAB3 EFNA4 EFNB1 EHBP1 EIF4G3 EIPR1 ELMO1 ELOVL6 ELP4 EME1 ENOX1 ENOX2 EPB41L1 EPB41L2 ERC1 ERP27 ETV5 EVI5 EXOC2 EXOC4 EXOC6 EXT1 F13A1 FAF1 FAM107B FAM117B FAM135A FAM209A FAM209B FAM241B FANCA FANCC FANK1 FARS2 FAS FBXL13 FBXL17 FBXO36 FCER1A FCHSD2 FDXR FER FGFR3 FGGY FIG4 FNDC3B FNIP2 FOCAD FOSB FOXN3 FOXP1 FOXP2 FPR1 FRMD4A FSTL3 FTO FUT8 FXYD5 FYN FZD5 FZD8 FZD9 G0S2 GAB2 GADD45A GALNT14 GALNT18 GAPVD1 GAREM1 GBE1 GCNA GDAP1 GDF15 GLCCI1 GMDS GNAI1 GNG2 GNG7 GPC2 GPHN GPR135 GPR160 GPR20 GRB10 GRID1 GRK4 GRK5 GSDMB GTF2F2 GTF2IRD2 GUCA1B GUCY2F H2AC8 HCAR3 HDAC4 HECTD4 HERC1 HHAT HIBADH HLCS HMGCS1 HOXB3 HPCAL1 HPS1 ICA1 IFI30 IFI6 IFT25 IFT81 IFTAP IGF1R IKZF2 IL10RA IL11RA IL21R IL7R IMMP2L INVS IPO11 IPO9 ITGB1BP2 ITPR1 ITPR2 ITSN1 JARID2 JMJD7-PLA2G4B KANK3 KAT2B KATNAL2 KATNIP KCNQ1 KDM4B KDM4C KHDRBS3 KIAA1328 KIF13B KIF16B KIF1B KIFAP3 KIZ KLF12 KLHL29 KLHL3 KLHL5 KLHL7 KMT2C LEAP2 LEF1 LFNG LHFPL6 LIF LIN7B LMBR1 LMO7 LOC389831 LOXL2 LPIN3 LPP LRBA LRMDA LRRC25 LRRC28 LRRN3 LRTM3 LSMEM1 LY6K LYG1 LYRM1 MAD1L1 MAN1A1 MAP2K5 MAP2K6 MAP3K20 MAP3K5 MAP4 MAPK1 MAST2 MCTP1 MDM2 MEF2C MEGF6 MEIOC METTL15 MEX3B MGAT3 MGLL MGMT MIA MICA MICALL2 MICU1 MINDY4 MITF MLPH MNAT1 MOB3B MROH6 MROH8 MRTFB MS4A2 MSH3 MSI2 MTA3 MTMR2 MYBL1 MYO1E MYO5A MYO9A MYOF MYOM1 N4BP2L2 NAA35 NABP1 NANOG NAP1L4 NBAS NCALD NCAM2 NCK2 NCOA1 NDRG3 NDUFAF2 NECTIN4 NEDD4 NEK1 NEURL1B NF1 NIPA1 NLRP12 NME7 NOS2 NRL NRN1L NRP1 NSMCE2 NUBPL NUDT17 NUMB NUTM2G NYNRIN OGG1 OSBPL3 OSBPL8 OVGP1 P2RY1 PACS1 PACSIN1 PAM PARG PARN PARP11 PCCA PCLO PCSK5 PDE8A PDGFC PDLIM5 PDSS2 PEAK1 PELI2 PGF PHACTR2 PHACTR3 PHKA1 PHKB PHLDA3 PHLDB3 PHLPP1 PIBF1 PIDD1 PIGZ PIK3CB PIP4K2A PIP5KL1 PITPNC1 PITPNM2 PKP4 PLD1 PLEKHH2 PLEKHM3 PLIN5 PLK2 PLK3 PLPP5 PLXDC2 PLXNA3 PLXNB2 PMFBP1 POLH POPDC2 POU5F1 PPFIBP1 PPFIBP2 PPM1E PPP2R3A PPP3CA PRDM16 PRDM2 PRH2 PRIM2 PRKAR2B PRKCA PRKCB PRKCE PROCR PRODH PRORP PRR20B PRR32 PRRT2 PRRT3 PRRT4 PTGIR PTGS1 PTK2 PTPN14 PTPN4 PUDP QTMAN R3HDM1 RAB31 RAB33A RAB7B RABGAP1L RAD51B RAD52 RALGAPA1 RANBP17 RAP1GDS1 RAPGEF2 RAPGEFL1 RASAL2 RBKS RBM19 RCAN1 RDH5 REEP2 RETREG1 RETSAT RFTN1 RFX3 RGL1 RHBDD2 RHOBTB1 RHOXF1 RNF216 RNGTT RNLS RPH3AL RPS6KA2 RPS6KC1 RPTOR RRAGD RSAD2 RSRC1 RSU1 RTL10 RTL5 RTN4IP1 RYR3 SAMTOR SAXO4 SBF2 SCAI SCAPER SCFD2 SCG5 SCLT1 SDC1 SDCCAG8 SENP7 SEPTIN5 SERGEF SESN1 SGCB SGMS1 SH3KBP1 SH3RF1 SIGLEC10 SIK3 SIL1 SIPA1L1 SIPA1L2 SIPA1L3 SKAP2 SLAMF7 SLC10A7 SLC15A2 SLC22A5 SLC23A3 SLC25A13 SLC25A26 SLC26A11 SLC2A3 SLC30A3 SLC35D4 SLC35E3 SLC39A11 SLC46A1 SLC48A1 SLC4A11 SLC4A5 SLC7A11 SLC8A1 SLC9B1 SLCO3A1 SLX4IP SMG6 SMYD3 SNTB1 SNX10 SNX24 SNX29 SNX3 SNX32 SPATA18 SPATA33 SPATS2 SPATS2L SPC25 SPECC1 SPIDR SPIRE1 SPP1 SPRED2 SRGAP2 SRPK2 SRPK3 SSBP2 SSH1 ST7 STAG1 STARD13 STAU2 STEAP1 STIM1 STK17A STK3 STK33 STK39 STS STX8 STXBP4 STXBP6 SUCLG2 SULT1A4 SVIL TAC3 TACC2 TANC1 TANC2 TANGO6 TAOK2 TAOK3 TAP1 TASP1 TBC1D1 TBC1D19 TBC1D22A TBC1D26 TBC1D32 TBC1D5 TBL1X TCAP TCF12 TCP10L TDRKH TENT4B TESK2 TFDP2 THADA THSD7A TIAM1 TIGAR TLE4 TMCC1 TMEM117 TMEM121 TMEM132A TMEM135 TMEM163 TMEM200A TMEM45A TMEM52 TMT1A TNFAIP8 TNFRSF10D TNFRSF13C TNFSF14 TNFSF9 TNKS TNNI3 TNS1 TNS3 TOM1L2 TOR1AIP2 TOX2 TP53I3 TP53INP1 TPK1 TPM1 TRAF4 TRAK1 TRAK2 TRAPPC9 TRDMT1 TREM2 TREML1 TRIB3 TRIM13 TRIM45 TRIO TRPV1 TTC27 TTC28 TTC7B TTLL11 TULP4 TYW1 UBAP1L UBE2E3 UBE3D UBR1 UBR3 UBTD1 UCN UGT2B15 UGT8 ULK4 UNC5CL USP13 UTRN VAPB VASN VAV3 VPS13B VPS53 VPS8 VSIG8 VSTM2L VTI1A VWA8 VWCE WARS2 WDFY3 WDFY4 WDPCP WDR7 WDR70 WNT3 WWC1 WWOX XKR6 XPC XPR1 XRCC4 XYLT1 YPEL3 ZBTB1 ZDHHC14 ZFAT ZFP64 ZFP90 ZHX2 ZNF251 ZNF277 ZNF280D ZNF337 ZNF354B ZNF407 ZNF561 ZNF584 ZNF609 ZNF692 ZNF79 ZNF846 ZRANB3 ZRSR2 ZSWIM6
